Source: Rummagene, which extracts columns of genes from supplementary tables. Genes are given as human symbols even where the study used another organism, and not in the table's order.

Genes (131): GATA3, GNAI2, DNMT3A, KMT2C, CTDNEP1, PPP2R1A, TOB1, RPL22, WDR74, TET2, ETV6, IGLL5, RB1, KDM6A, SPOP, PIK3R1, CIC, MSC, EPHA2, H2AC6, PRKAR1A, ARID1A, RBM10, APC, TERT, FOXA1, ZNF292, NTMT2, FGFR1, ARID2, MAP2K7, KBTBD4, TBR1, SF3B1, SMAD4, MTG2, PTCH1, SLC12A5, HES1, ERCC2, ARHGAP35, MYC, B2M, ACVR2A, BCL6, NXF1, GSE1, MEN1, KMT2D, NFE2L2, SDCCAG8, ATM, PTEN, NFKBIE, TGFBR2, FBXW7, BRAF, H2BC5, TP53, NF1, BORCS8-MEF2B, CDKN1B, PIM1, RELA, NOTCH1, CBFB, ADGRG6, HDAC1, EFTUD2, CDH1, H4C4, CDKN2A, MAP3K1, MET, DYNLL1, CTNNB1, VHL, AXIN1, BAP1, PBRM1, ZFPM1, BRPF1, PIK3CA, DYNC1I1, ATP1A2, TNFRSF14, BCL2, TCF4, ZNF503, EGFR, SOX9, MAP2K4, OS9, DAXX, STK11, PI15, RNF43, PTDSS1, KEAP1, AKT1, LDB1, DDX3X, CREBBP, P2RY8, FGFR3, SETD2, SGK1, TBC1D12, H3-3A, ATRX, CASP8, SMO, SRSF9, PCF11, EEF1A2, CDKN1A, SMARCA4, EZH2, KRAS, ACVR1B, GNAS, TMSB4X, LEPROTL1, IDH1, ZFP36L2, ALB, GRM3, NRAS, KAT8, FUBP1, CCND3
Column: 41467_2019_13929_MOESM6_ESM.xlsx-Sheet1-Gene
Caption: a high accuracy for both coding and non-coding driver discovery (Fig. 1e, Supplementary Data **3**)  Supplementary Data 3

Genes (26): SDCCAG8, ZNF503, DYNLL1, PI15, HDAC1, ATP1A2, NTMT2, GRM3, OS9, SGK1, GSE1, TBC1D12, BORCS8-MEF2B, PCF11, ZFPM1, KAT8, ADGRG6, SLC12A5, EEF1A2, IGLL5, EFTUD2, H2AC6, H2BC5, LEPROTL1, SRSF9, MSC
Column: 41467_2019_13929_MOESM7_ESM.xlsx-Sheet1-Gene
Caption: were exclusively identified by DriverPower (not present in either CGC or PCAWG-consensus; Supplementary Data **4**)  Supplementary Data 4

Paper: PMC7002750
